Source: Rummagene, which extracts columns of genes from supplementary tables. Genes are given as human symbols even where the study used another organism, and not in the table's order.

Genes (7): TGFB1 ITGAV FGF2 VEGFA EGF PECAM1 GAPDH
Column: DataSheet1.docx-0-Gene

Paper: PMC11513332
